Paper: PMC11430818
Source: Rummagene, which extracts columns of genes from supplementary tables. Genes are given as human symbols even where the study used another organism, and not in the table's order.

Column: genes-15-01207.nxml-Table_1-Subtype_I
Genes (12): RBMS3, ATP8B2, DNAAF9, SLC9A9, CLIP4, NR3C1, PLEKHO1, PDE1A, CNRIP1, FOXN3, TTC28, GYPC

Column: genes-15-01207.nxml-Table_1-Subtype_III
Genes (8): FAP, NOX4, SULF1, THY1, BGN, PRRX1, SPARC, CDH11
